Paper: PMC9630504
Gene lists read by software from the paper's tables and supplementary files (Rummagene). Names were converted to human gene symbols, whatever the organism studied; row order is not kept.

Column: 41598_2022_Article_22966.nxml--Associated_genes
Caption: statistics under the null hypothesis of no association (respectively see Supplementary Fig. 1 and **3**)  Significant SNPs associated with the phenotypesSCN7ASCN9A–MYADM-likeSIRT6, CREB3L3CCDC67ITGA9LOC101117887LOC106991526MGAT5SLC19A1NAV3AMPHLOC105608461NTRK2MSRASLC35F3
Genes (11): AMPH DEUP1 ITGA9 MGAT5 MSRA NAV3 NTRK2 SCN7A SCN9A SLC19A1 SLC35F3
